Gene lists read by software from the paper's tables and supplementary files (Rummagene). Names were converted to human gene symbols, whatever the organism studied; row order is not kept.

Genes (6): PDS5A RAD21 STAG2 STAG1 SMC3 PDS5B
Column: gkad401.pdf-6-SMC1

Genes (11): KDM5C DHX34 KDM3B ZBTB21 KAT7 HIC2 MTA2 HDAC2 DIS3 KDM1A PATZ1
Column: gkad401.pdf-8-AHDC1

Genes (7): GATAD2B EBF1 EHF CHCHD3 CEBPZ ARID2 DRAP1
Column: gkad401.pdf-8-SALL4

Genes (8): FLI1 ETS1 ARID3B FIZ1 ELF3 FOXK1 FOXK2 ETV6
Column: gkad401.pdf-8-ZEB1

Genes (9): FOXO1 GMEB1 GTF2F1 NCOA3 GABPA GTF2H1 FOXJ3 GTF2B MYBL2
Column: gkad401.pdf-8-ZFP423

Genes (8): TCF20 YY1 IKZF1 PRMT3 ZBTB21 GTF2H2 GTF2H4 HMBOX1
Column: gkad401.pdf-8-Unnamed_0

Genes (5): KMT2A JUNB IRF8 IKZF3 IRF4
Column: gkad401.pdf-8-Unnamed_2

Genes (9): ZBTB20 ZGPAT THAP11 ZFX ZMYM5 ZBTB9 ZMYM2 ZHX1 ZNF281
Column: gkad401.pdf-8-Unnamed_3

Genes (8): ZNF280C ZNF24 ZBTB33 ZNF219 ZNF207 ZNF12 ZNF143 ZNF148
Column: gkad401.pdf-8-Unnamed_4

Genes (5): ZNHIT6 ZNF512 ZNF654 ZNF668 ZNF451
Column: gkad401.pdf-8-Unnamed_5

Paper: PMC10359638
